Paper: PMC11240614
Source: Rummagene, which extracts columns of genes from supplementary tables. Genes are given as human symbols even where the study used another organism, and not in the table's order.

Column: animals-14-01944.nxml-Table_2-Model
Genes (6): FAM187B, GINS3, MAP9, PKDCC, RNF217, WARS2
